Paper: PMC7820467
Source: Rummagene, which extracts columns of genes from supplementary tables. Genes are given as human symbols even where the study used another organism, and not in the table's order.

Column: 41467_2020_20819_MOESM4_ESM.xlsx-Fig1a-Unnamed_0
Genes (19): BLM ERCC4 FEN1 MRE11 NR2C1 NR2C2 NR3C2 PARP1 POT1 RAD50 RIF1 RPA1 RPA2 RPA3 SLX4 SLX4IP TERF1 TINF2 XRCC1

Column: 41467_2020_20819_MOESM4_ESM.xlsx-Fig1aPICh-Row_Labels
Genes (1921): AAAS AARS1 AARSD1 AATF ABCC2 ABCE1 ABCF1 ABCF2 ABCF3 ABHD14B ACAA1 ACACA ACAD9 ACADM ACADVL ACAT1 ACBD3 ACD ACIN1 ACLY ACO2 ACOT7 ACOT8 ACP1 ACSL1 ACSL3 ACSL4 ACTA2 ACTG1 ACTL6A ACTN2 ACTN4 ACTR10 ACTR2 ACTR3 ADAM29 ADAMTS2 ADAR ADD1 ADISSP ADNP ADSL ADSS2 AFG3L2 AGL AGO1 AGO2 AGPS AHCTF1 AHCY AHNAK AHSA1 AIFM1 AIMP1 AIMP2 AIP AK2 AK6 AKAP8L AKR1A1 AKR1B1 AKR7A2 ALDH18A1 ALDH1B1 ALDH2 ALDH5A1 ALDH6A1 ALDOA ALDOC ALKBH5 ALOX5AP ANKZF1 ANP32A ANXA11 ANXA7 AP1B1 AP1G1 AP1M2 AP1S1 AP2A1 AP2A2 AP2M1 AP3B1 AP3D1 AP3M1 AP3S1 APEH APEX1 API5 APOBEC3C APRT AQR ARAP1 ARCN1 ARF3 ARF4 ARF6 ARFGAP1 ARFGAP2 ARFGEF2 ARFIP1 ARHGAP1 ARHGDIA ARHGDIB ARHGEF1 ARHGEF2 ARHGEF7 ARID1A ARID3A ARIH1 ARL2 ARL6IP4 ARL6IP5 ARMCX3 ARPC1B ARPC3 ARPC4 ARPC5L ASB6 ASCC3 ASMTL ASNS ATAD2 ATAD3A ATAD3B ATG3 ATIC ATL2 ATM ATP1A1 ATP2A1 ATP2A2 ATP2A3 ATP5F1A ATP5F1B ATP5F1C ATP5MG ATP5PB ATP5PD ATP5PO ATP6V0D1 ATP6V1A ATP6V1B2 ATP6V1C2 ATXN10 ATXN2L AURKA B3GAT3 BAG2 BASP1 BAZ1A BAZ1B BBS9 BCAT1 BCKDHA BCL7C BCLAF1 BID BKGD BLM BLVRB BMI1 BMPER BMS1 BOD1L1 BOP1 BPNT1 BPTF BRI3BP BRIX1 BRWD1 BSG BST2 BTK BTNL2 BUB3 BYSL BZW1 BZW2 C11orf98 C12orf43 C1orf35 C5orf22 CAAP1 CAD CAMK1 CAMK2D CAND1 CANX CAP1 CAPN1 CAPN7 CAPRIN1 CAPZA1 CAPZB CARM1 CARS1 CAT CBFB CBX3 CBX5 CCAR1 CCAR2 CCDC12 CCDC47 CCDC51 CCDC6 CCDC86 CCDC87 CCT2 CCT3 CCT4 CCT5 CCT6A CCT6B CCT7 CCT8 CD22 CD2AP CD2BP2 CD4 CD74 CD79B CDC37 CDC40 CDC45 CDC5L CDC73 CDCA7 CDK1 CDK11A CDK14 CDK5RAP3 CDK6 CDK7 CDK9 CDKN2AIP CDV3 CEBPZ CENPV CEPT1 CFAP20 CFAP73 CFAP99 CFL1 CHAC2 CHAF1A CHAF1B CHCHD3 CHD1 CHD3 CHD4 CHD5 CHD7 CHEK2 CHLSN CHORDC1 CHP1 CIAO2A CIAPIN1 CIRBP CKAP2 CKAP4 CKAP5 CLIC1 CLINT1 CLP1 CLPX CLTC CLUH CMPK1 CMTR1 CNDP2 CNOT1 CNOT10 CNOT11 CNOT2 CNPY2 COASY COG4 COIL COPA COPB1 COPB2 COPG1 COPG2 COPS2 COPS3 COPS4 COPZ1 CORO1A CORO1C CORO7 COX15 COX5A CPNE1 CPNE3 CPSF1 CPSF2 CPSF3 CPSF6 CPSF7 CPT2 CREB1 CRNKL1 CRYZ CS CSDE1 CSE1L CSK CSNK1A1L CSNK1D CSNK2A1 CSNK2A2 CSRP1 CSTF1 CSTF2 CSTF2T CSTF3 CTNNBL1 CTPS1 CTPS2 CUL1 CUL4A CUL4B CUL5 CUX1 CWC22 CWF19L1 CXorf38 CYB5B CYCS CYFIP1 CYFIP2 CYP51A1 DAB2 DAP3 DARS1 DAXX DAZAP1 DBN1 DBNL DBT DCAF13 DCAF15 DCAF7 DCK DCPS DCTN1 DCTN2 DCXR DDB1 DDI2 DDOST DDX1 DDX10 DDX17 DDX18 DDX19A DDX20 DDX21 DDX23 DDX24 DDX25 DDX27 DDX31 DDX39A DDX39B DDX3X DDX3Y DDX4 DDX41 DDX42 DDX46 DDX47 DDX49 DDX5 DDX50 DDX52 DDX54 DDX55 DDX6 DEK DFFA DHCR7 DHFR DHPS DHRS7 DHX15 DHX16 DHX30 DHX36 DHX37 DHX38 DHX40 DHX9 DIABLO DIAPH1 DIS3 DKC1 DLAT DLD DLST DMAC2L DNAAF5 DNAJA1 DNAJA2 DNAJA3 DNAJB11 DNAJC11 DNAJC16 DNAJC7 DNM1L DNM2 DNM3 DNMT1 DNTTIP2 DOCK2 DOCK8 DOK3 DPF2 DPH5 DPYSL2 DR1 DRG1 DRG2 DTX3L DTYMK DUS1L DUT DYNC1H1 DYNC1I2 DYNC1LI1 EBF1 ECPAS EDC3 EDC4 EED EEF1A1 EEF1A2 EEF1B2 EEF1D EEF1G EEF2 EEPD1 EFL1 EFTUD2 EGLN1 EHD1 EHD3 EHD4 EIF1AX EIF2A EIF2AK2 EIF2B2 EIF2B3 EIF2B4 EIF2D EIF2S2 EIF2S3B EIF3A EIF3B EIF3C EIF3D EIF3E EIF3F EIF3G EIF3H EIF3I EIF3J EIF3L EIF4A1 EIF4A2 EIF4A3 EIF4B EIF4G1 EIF4G2 EIF4G3 EIF5 EIF5A EIF5B ELAC2 ELAVL1 ELF1 ELMO2 ELOA ELP5 EMC1 EMC4 EMC8 EMG1 EML2 EML4 ENO1 ENO2 EPRS1 ERCC2 ERCC3 ERCC4 ERH ERLIN1 ERO1A ESF1 ESS2 ESYT1 ESYT2 ETF1 ETFA EWSR1 EXOC4 EXOSC1 EXOSC10 EZH2 EZR F5 FABP5 FAF2 FAM133B FAM20B FAM50A FANCI FARSA FARSB FASN FASTKD4 FAU FBL FBXL18 FDFT1 FDPS FEN1 FERMT3 FH FHAD1 FHDC1 FHOD1 FIGNL1 FIP1L1 FIS1 FKBP11 FKBP15 FKBP4 FKBP5 FKBP8 FLOT1 FLT1 FMR1 FOSL1 FRA10AC1 FSAF1 FTL FTSJ3 FUBP1 FUBP3 FUS FUT8 FXR1 FYTTD1 G3BP1 G3BP2 GADD45GIP1 GALK1 GALK2 GANAB GAPDH GAPVD1 GAR1 GART GATAD2A GATAD2B GBE1 GCAT GCDH GCN1 GCSAM GDI1 GDI2 GDPD3 GEMIN4 GEMIN5 GEMIN6 GET3 GFM1 GFPT1 GFUS GGA2 GINS1 GLMN GLO1 GLRX3 GLS GLYR1 GMPS GNAI2 GNAS GNL1 GNL2 GNL3 GNL3L GOT2 GPALPP1 GPATCH11 GPATCH4 GPD1L GPI GPKOW GPN1 GPS1 GRB2 GRHPR GRWD1 GSK3B GSN GSPT1 GSR GSS GSTK1 GSTM4 GSTP1 GTF2E1 GTF2F1 GTF2H4 GTF2I GTF3C1 GTF3C5 GTPBP1 GTPBP4 GYS1 GYS2 H1-1 H1-2 H1-4 H1-5 H2AC12 H2BC3 HACD3 HACL1 HADH HADHA HADHB HARS1 HAT1 HBA1 HBB HCFC1 HCK HCLS1 HCN3 HDAC1 HDAC2 HDHD5 HDLBP HEATR1 HEATR3 HELZ2 HES6 HIC2 HINT2 HK1 HK2 HK3 HKDC1 HLA-A HM13 HMCES HMG20A HMGB1 HMGB2 HMGCS1 HNRNPA0 HNRNPA1 HNRNPA1L2 HNRNPA2B1 HNRNPA3 HNRNPAB HNRNPC HNRNPCL2 HNRNPCL4 HNRNPD HNRNPDL HNRNPF HNRNPH1 HNRNPH2 HNRNPH3 HNRNPK HNRNPL HNRNPLL HNRNPM HNRNPR HNRNPU HNRNPUL1 HNRNPUL2 HPRT1 HSD17B10 HSD17B12 HSD17B4 HSP90AA1 HSP90AB1 HSP90B1 HSPA14 HSPA1B HSPA1L HSPA2 HSPA4 HSPA5 HSPA8 HSPA9 HSPB1 HSPBP1 HSPD1 HSPH1 HUWE1 HYOU1 IARS1 IDE IDH1 IDH2 IDH3A IDH3G IDI1 IFI16 IFI35 IFI44 IFIT1 IFT25 IFT27 IGBP1 IGF2BP1 IGF2BP2 IGF2BP3 IK ILF2 ILF3 ILK ILKAP IMMT IMP3 IMP4 IMPDH1 IMPDH2 INCENP INPP5D INTS1 INTS11 IPO11 IPO4 IPO5 IPO7 IPO8 IQGAP1 IQGAP2 IRAG2 IRF3 ISG20 ISG20L2 ISY1 ISYNA1 ITGB2 ITGB5 ITPA ITPR2 IVD IWS1 JPT1 JPT2 KARS1 KATNAL1 KDM1A KDM2A KDM2B KDM3A KDM3B KDM5C KHDRBS1 KHDRBS3 KHSRP KIF11 KIF22 KIF2A KIF2B KIF2C KIF4A KIF5A KIF5B KIFC1 KMT2A KNL1 KPNA1 KPNA2 KPNA3 KPNA6 KPNB1 KRI1 KRR1 KTN1 L2HGDH LAMTOR1 LANCL2 LAP3 LARP1B LARP4 LARP7 LARS1 LAS1L LASP1 LBR LCMT1 LCP1 LDAH LDHA LDHB LETM1 LGALS9 LGALS9B LIG1 LIG3 LIN28B LMAN1 LMNB2 LONP1 LPXN LRPPRC LRRC40 LRRC47 LRRC9 LRWD1 LSM12 LSM14B LSM2 LSP1 LTA4H LTV1 LUC7L LUC7L2 LUC7L3 LYAR LYN LYPLA1 LYPLA2 LYZ MAGOH MAIP1 MAK16 MAP1S MAP2K3 MAP2K7 MAP4 MAP4K1 MAPK1 MAPK10 MAPK13 MAST4 MAT2A MATR3 MAVS MBD1 MBD2 MCAT MCCC1 MCCC2 MCM2 MCM3 MCM4 MCM5 MCM6 MCM7 MDC1 MDH1 MDH2 MDN1 ME2 MED20 MEF2B MEF2C METAP2 MFAP1 MGAT1 MKI67 MMAB MMUT MOB1B MOB3A MOGS MPHOSPH10 MPP1 MRE11 MRPL11 MRPL12 MRPL13 MRPL21 MRPL22 MRPL58 MRPS18A MRPS26 MRPS27 MRPS28 MRPS5 MSH2 MSH4 MSH6 MSI2 MSN MTA1 MTA2 MTDH MTF2 MTHFD1 MTHFD1L MTMR12 MTPN MTREX MTX1 MX1 MX2 MYBBP1A MYBL2 MYEF2 MYH9 MYL12A MYL6 MYO18A MYO1E MYO1G MYOM1 MZB1 NAA15 NACA NADK2 NAE1 NAGK NANS NAP1L1 NAP1L4 NAPG NARS1 NARS2 NASP NAT10 NBN NCAPD2 NCAPG NCAPH NCBP1 NCBP3 NCKAP1L NCKIPSD NCOA5 NCOR1 NDC1 NDUFA5 NDUFAF3 NDUFB10 NDUFS1 NDUFS2 NDUFS3 NDUFS7 NDUFS8 NDUFV1 NEK9 NELFA NELFB NELFCD NELFE NFATC1 NFYC NGDN NHERF1 NHP2 NIFK NIP7 NIPBL NLE1 NLRP2 NLRP7 NMD3 NME2 NME7 NMT1 NNT NOAZFP NOL11 NOL6 NOLC1 NOMO3 NONO NOP14 NOP16 NOP2 NOP53 NOP56 NOP58 NOP9 NPEPPS NPLOC4 NPM1 NPM3 NR2C2 NRDC NRF1 NSDHL NSF NSFL1C NSMCE3 NSMCE4A NSUN2 NSUN5 NT5C NT5C3A NTPCR NUBP1 NUCB2 NUCLEOLIN NUDC NUDCD1 NUDCD2 NUDT13 NUDT16L1 NUDT19 NUDT21 NUDT3 NUFIP2 NUMA1 NUP107 NUP133 NUP153 NUP155 NUP160 NUP205 NUP210 NUP214 NUP35 NUP42 NUP43 NUP50 NUP54 NUP58 NUP85 NUP88 NUP93 NUP98 NVL NXF1 OAS2 OAS3 OASL OAT OGDH OGFR OLA1 OPA1 ORC5 OSBP OSBPL3 OSBPL8 OSGEP OXCT1 OXSR1 P4HA1 P4HB PA2G4 PAAF1 PABPC1 PABPC4 PAF1 PAFAH1B1 PAFAH1B2 PAICS PAK2 PALD1 PAPSS1 PARK7 PARN PARP1 PARP14 PARP4 PARP9 PARVG PAX5 PAXX PBDC1 PBK PBRM1 PCBP1 PCBP2 PCBP4 PCK1 PCK2 PCNA PCNP PDAP1 PDCD11 PDCD6 PDCD6IP PDE12 PDHA1 PDHB PDIA3 PDIA4 PDIA6 PDK1 PDLIM1 PDPR PDS5A PDS5B PEBP1 PES1 PFDN1 PFDN2 PFDN5 PFKFB4 PFKL PFKM PFKP PFN1 PGAM1 PGD PGK1 PGM1 PGM2 PGM5 PGRMC1 PGRMC2 PHB1 PHB2 PHF3 PHF6 PHGDH PIAS2 PICALM PIH1D1 PIK3R1 PIN1 PIP4K2B PITHD1 PKM PLAA PLCG2 PLEC PLEKHG4 PLIN3 PLK1 PLRG1 PLS1 PLS3 PML PMPCA PMPCB PNKP PNN PNP PNPT1 POGZ POLD1 POLD2 POLD3 POLDIP2 POLDIP3 POLE POLR1A POLR1B POLR1C POLR1D POLR1E POLR1F POLR1G POLR2A POLR2B POLR2E POLR2H POLR2K POLR2L POLR3A POLR3C POLR3F POP1 POT1 POU2F1 POU2F2 PPA1 PPAN PPAT PPIA PPIB PPIH PPIL1 PPIL2 PPIL3 PPIL4 PPL PPM1A PPM1D PPM1G PPME1 PPP1CC PPP1R10 PPP1R11 PPP1R12A PPP1R7 PPP1R8 PPP2R1A PPP2R1B PPP2R2A PPP2R5D PPP4C PPP4R3A PPP5C PRCC PRDX1 PRDX2 PRDX3 PRDX4 PRDX5 PRDX6 PREX2 PRIM1 PRKAA1 PRKACA PRKACB PRKAG1 PRKAR1A PRKAR2A PRKAR2B PRKCD PRKCI PRKCSH PRKDC PRL PRMT1 PRMT3 PRMT5 PRPF19 PRPF3 PRPF31 PRPF38A PRPF39 PRPF4 PRPF40A PRPF6 PRPF8 PRPS1L1 PRPS2 PRPSAP1 PRPSAP2 PRRC2A PSAT1 PSMA2 PSMA4 PSMA6 PSMB1 PSMB2 PSMB3 PSMB4 PSMB5 PSMB8 PSMB9 PSMC1 PSMC2 PSMC3 PSMC4 PSMC5 PSMC6 PSMD1 PSMD11 PSMD12 PSMD13 PSMD14 PSMD2 PSMD3 PSMD4 PSMD6 PSME2 PSME3 PSPC1 PTBP1 PTBP3 PTCD3 PTDSS1 PTPA PTPN1 PTPN11 PTPN2 PTPN6 PTPN7 PTPRC PTRH2 PUF60 PUM3 PURA PUS7 PUS7L PWP2 PYCARD PYGB PYGM QKI QSOX2 RAB10 RAB11B RAB14 RAB18 RAB1A RAB1B RAB21 RAB25 RAB2A RAB2B RAB30 RAB35 RAB3C RAB3GAP1 RAB3GAP2 RAB5A RAB6A RAB7A RAB8A RAB8B RAB9A RABGGTA RAC2 RAC3 RACK1 RAD23A RAD50 RAD51C RAD9A RAE1 RALGPS2 RALY RAN RANBP1 RANBP10 RANBP2 RANBP3 RANGAP1 RAP1A RARS1 RAVER1 RBBP4 RBBP5 RBBP6 RBBP7 RBM10 RBM12 RBM12B RBM14 RBM15 RBM19 RBM22 RBM23 RBM25 RBM26 RBM27 RBM28 RBM34 RBM39 RBM4 RBM5 RBMX RCC2 RCCD1 RCL1 RECQL RECQL5 RELA REXO4 RFC1 RFC2 RFC3 RFC4 RFTN1 RGS10 RHOA RHOB RHOT2 RIMOC1 RING1 RINT1 RMDN3 RNASEH2C RNF123 RNF20 RNF213 RNF215 RNH1 RNMT RNPEP RNPS1 RO60 ROCK1 RP1 RPA1 RPA2 RPAP3 RPF1 RPF2 RPL10 RPL10A RPL12 RPL13 RPL14 RPL15 RPL17 RPL18 RPL18A RPL19 RPL21 RPL22 RPL23A RPL24 RPL26L1 RPL27 RPL27A RPL28 RPL29 RPL3 RPL31 RPL32 RPL35 RPL4 RPL6 RPL7 RPL7A RPL9 RPLP1 RPN1 RPN2 RPRD1A RPRD1B RPRD2 RPS10 RPS11 RPS13 RPS16 RPS17 RPS18 RPS19 RPS19BP1 RPS2 RPS23 RPS25 RPS26 RPS29 RPS3 RPS3A RPS4X RPS6 RPS6KA2 RPS7 RPS8 RPS9 RPSA RPTOR RPUSD3 RRAS2 RRBP1 RRM1 RRM2 RRP1 RRP1B RRP8 RRP9 RRS1 RSF1 RSL1D1 RSL24D1 RTCA RTCB RTF1 RUVBL1 RUVBL2 RXRB SAFB SAFB2 SAMD1 SAMHD1 SAMM50 SAP30BP SAR1A SARNP SART1 SART3 SATB2 SBNO1 SCAF11 SCAF4 SCAMP3 SCFD1 SCRN1 SCYL1 SDAD1 SDHA SEC13 SEC16A SEC22B SEC23A SEC23B SEC23IP SEC24C SEC31A SEC63 SEH1L SENP3 SERBP1 SERPINC1 SETD3 SF1 SF3A1 SF3A3 SF3B1 SF3B2 SF3B3 SF3B4 SFPQ SH3BGRL SH3BP1 SH3GLB1 SH3GLB2 SH3KBP1 SHMT1 SHMT2 SHOC2 SIN3A SKIC2 SKIC3 SKP1 SLBP SLC1A5 SLC25A12 SLC25A13 SLC25A3 SLC25A5 SLC25A6 SLC2A1 SLC3A2 SLC4A1AP SLC4A7 SLTM SLX4 SLX4IP SMAD5 SMAD9 SMAP2 SMARCA1 SMARCA2 SMARCA4 SMARCA5 SMARCB1 SMARCC1 SMARCC2 SMARCD1 SMARCD2 SMARCD3 SMARCE1 SMC1A SMC2 SMC3 SMC4 SMC5 SMN1 SMU1 SNAP91 SND1 SNIP1 SNRNP200 SNRNP40 SNRNP70 SNRPA SNRPB SNRPB2 SNRPD2 SNRPD3 SNRPE SNRPF SNTB2 SNU13 SNW1 SNX1 SNX2 SNX5 SNX6 SOD1 SOD2 SORD SP100 SPAG9 SPCS2 SPEN SPOUT1 SPTAN1 SPTBN1 SPTLC2 SQLE SQSTM1 SRBD1 SREK1 SRFBP1 SRP14 SRP19 SRP54 SRP68 SRP72 SRPK1 SRPRA SRRM1 SRRM2 SRRT SRSF1 SRSF10 SRSF11 SRSF12 SRSF2 SRSF3 SRSF5 SRSF6 SRSF7 SRSF8 SRSF9 SSB SSR4 ST13 STAG2 STAMBPL1 STAT1 STAT3 STAT5A STAT5B STAU1 STIM1 STIP1 STK10 STK24 STK25 STK26 STK3 STK4 STMN1 STMN2 STOML2 STRAP STRBP STT3B STXBP1 STXBP2 SUB1 SUCLA2 SUCLG2 SUGP2 SUGT1 SUMO2 SUPT16H SUPT5H SUPT6H SURF4 SWAP70 SYAP1 SYK SYMPK SYNCRIP SYVN1 TAB1 TAF1B TAGLN2 TAOK3 TARDBP TARS1 TARS3 TASOR2 TBC1D24 TBCA TBCC TBCD TBL2 TBL3 TBR1 TCERG1 TCF4 TCIRG1 TCOF1 TCP1 TENT2 TERF1 TERF2 TERF2IP TES TFAP2D TFIP11 TFRC THOC1 THOC2 THOC6 THOC7 THOP1 THRAP3 THUMPD1 TIA1 TIAL1 TIMM13 TIMM23 TIMM44 TIMM50 TINF2 TK1 TKFC TKT TKTL1 TLE3 TLN1 TLN2 TMED10 TMED2 TMEM11 TMEM126A TMEM201 TMEM214 TMPO TMT1A TMX1 TNPO1 TNPO3 TOE1 TOMM22 TOMM34 TOMM70 TOP2A TOP2B TOX3 TPI1 TPP2 TPR TPT1 TRA2A TRA2B TRAP1 TRAPPC4 TRIM25 TRIM26 TRIM27 TRIM28 TRIM33 TRIM56 TRIP12 TRIP13 TRIR TRMT1 TRMT1L TRMT6 TSEN54 TSLIG3A TSLIG3B TSN TSPYL1 TSR1 TTC19 TTF1 TTLL12 TUBA1C TUBA3C TUBA4A TUBAL3 TUBB TUBB3 TUBB4B TUFM TWF2 TXNDC17 TXNRD1 U2AF2 U2SURP UBA1 UBA3 UBA5 UBA52 UBAP2L UBC UBE2D2 UBE2E1 UBE2I UBE2K UBE2L3 UBE2M UBE2NL UBE2V1 UBE3A UBE4A UBFD1 UBLCP1 UBQLN1 UBR4 UBR5 UBR7 UBTF UBXN1 UBXN4 UBXN7 UCHL1 UCHL3 UCHL5 UFD1 UFL1 UFSP2 UGDH UGGT1 UGP2 UHRF1 UMPS UNC45A UNG UPF1 UQCRC1 UQCRC2 UQCRFS1 UROD USO1 USP10 USP11 USP14 USP16 USP24 USP29 USP3 USP34 USP39 USP48 USP5 USP7 USP9X UTP14A UTP14C UTP15 UTP18 UTP25 UTP3 UTP4 UTP6 VAMP7 VARS1 VASP VAT1 VAV1 VCP VCPIP1 VDAC2 VIRMA VPS13C VPS26A VPS29 VPS35 VTN WAPL WARS1 WAS WASF2 WASHC1 WASHC5 WBP11 WBP2 WDCP WDFY3 WDHD1 WDR1 WDR11 WDR12 WDR18 WDR3 WDR36 WDR4 WDR43 WDR46 WDR70 WDR75 WDR76 WDR77 WIPF1 WIZ WNK1 WTAP XAB2 XPNPEP1 XPO1 XPO5 XPO7 XRCC5 XRCC6 XRN1 XRN2 YARS1 YARS2 YJU2 YKT6 YLPM1 YTHDC2 YTHDF2 YWHAE YWHAG YWHAQ YWHAZ YY1 ZC3H11A ZC3H14 ZC3H15 ZC3H4 ZC3HAV1 ZCCHC10 ZCCHC8 ZFAND6 ZFR ZGPAT ZHX2 ZMYM3 ZNF280C ZNF326 ZNF346 ZNF384 ZNF512 ZNF592 ZNF622 ZNF638 ZNF687 ZNRD2 ZP4 ZPR1

Column: 41467_2020_20819_MOESM4_ESM.xlsx-Fig1aPICh-Row_Labels_1
Genes (1043): AARS1 AARS2 AARSD1 AATF ABAT ABCE1 ACACA ACACB ACAT2 ACBD3 ACD ACIN1 ACLY ACSL4 ADA ADD1 ADISSP ADSS1 ADSS2 AGPS AHSA1 AIP AKR1B1 ALDH18A1 ALKBH5 ANP32E ANXA11 ANXA4 ANXA5 ANXA7 AP1G1 AP3M1 APEX1 API5 APRT ARHGDIB ARHGEF2 ARIH2 ARL6IP4 ARPC1B ASF1A ATAD3A ATG4B ATM ATPAF2 ATXN10 BAG5 BAZ1A BCCIP BCL7C BCLAF1 BKGD BLM BMPER BOLA2 BOP1 BPIFB1 BPTF BRIX1 BROX BTAF1 BTK BUB3 BUD31 BYSL C11orf98 C12orf43 C1orf35 C5orf22 C9orf78 CACYBP CAND1 CAPS2 CARM1 CASP8AP2 CBFB CCDC25 CCDC51 CCDC59 CCDC6 CCDC87 CCDC88A CCT7 CDC37 CDC45 CDC5L CDC73 CDK1 CDK11A CDK5RAP3 CDK9 CDKN2AIP CDV3 CEBPZ CELF1 CENPF CETN2 CHAF1A CHAF1B CHCHD3 CHD1 CHD3 CHD7 CHEK1 CHLSN CHMP2A CHMP4A CHMP4B CIAPIN1 CIP2A CIRBP CKAP2 CKAP5 CLP1 CLTA CMPK1 CMTR1 CNDP2 CNN3 CNOT1 CNTN1 COIL COL1A1 COL5A1 COPG1 CORO1A CORO7 COTL1 COX6B1 CPNE3 CPSF1 CPSF2 CPSF3 CPSF6 CPSF7 CREB1 CREB5 CSDE1 CSK CSNK1A1 CSNK2A1 CSNK2A2 CSRP1 CSTF1 CSTF2 CSTF2T CSTF3 CTC1 CTCF CTNNBL1 CTPS1 CTR9 CUTC CUX1 CWC15 CWF19L1 CYB5R3 CYRIA DAB2 DAP3 DAZAP1 DBN1 DBNL DBR1 DCAF13 DCLRE1B DCPH1 DCTN2 DDA1 DDB1 DDI2 DDRGK1 DDX1 DDX10 DDX17 DDX18 DDX21 DDX23 DDX24 DDX27 DDX31 DDX39A DDX39B DDX3Y DDX41 DDX42 DDX46 DDX47 DDX49 DDX5 DDX50 DDX51 DDX55 DDX56 DECR1 DEK DENR DHCR7 DHFR DHRS7 DHX15 DHX16 DHX33 DHX36 DHX37 DHX38 DHX40 DHX8 DHX9 DIDO1 DIMT1 DIS3 DKC1 DLD DLGAP1 DNAAF5 DNAJA2 DNAJA3 DNAJB1 DNAJB11 DNAJB6 DNAJC11 DNAJC16 DNAJC8 DNAJC9 DNM1L DNTTIP1 DOCK2 DOK3 DPM3 DR1 DRAP1 DRG1 DTYMK DUS3L DYNC1H1 EBF1 EBNA1BP2 ECHDC1 ECHS1 EFHD1 EHD1 EIF2A EIF2B1 EIF2S3B EIF3I EIF3K EIF4A1 EIF4A2 EIF4A3 EIF4B EIF4H EIF5 EIF5A EIF5B ELAC2 ELAVL1 ELF1 ELOA EMD EMG1 EML2 ENO1 ENO3 ERCC1 ERCC2 ERCC3 ERCC4 ESF1 ESYT1 EWSR1 EXOSC1 EXOSC10 EXOSC2 EXOSC4 EXOSC9 FAM50A FBL FBXL18 FBXO22 FDPS FEN1 FHAD1 FIGNL1 FIP1L1 FKBP5 FLII FRA10AC1 FRG1 FTSJ3 FUBP1 FUBP3 FUS FXR1 GABARAPL2 GALK1 GAR1 GATAD2A GATAD2B GBE1 GCFC2 GCHFR GET3 GET4 GFM1 GFM2 GFPT1 GINS4 GLOD4 GLRX3 GLS GLYR1 GMPS GNAI3 GNB2 GNL1 GNL3 GORAB GPALPP1 GPATCH11 GPATCH4 GPD1L GPKOW GPS1 GRAP GRHPR GRPEL1 GRWD1 GSK3B GSPT1 GSR GTF2F1 GTF2F2 GTF2H1 GTF2H2C GTF3C1 GTF3C3 GTPBP1 H1-4 H2AC6 HABP2 HADH HAT1 HCFC1 HCLS1 HDAC2 HDGF HDHD5 HDLBP HEATR1 HEATR3 HMCES HMGB1 HMGB2 HNRNPA0 HNRNPA1 HNRNPA1L2 HNRNPA3 HNRNPAB HNRNPCL2 HNRNPD HNRNPDL HNRNPF HNRNPH1 HNRNPH3 HNRNPK HNRNPL HNRNPLL HNRNPM HNRNPR HNRNPUL1 HPD HPRT1 HSP90AA1 HSPA9 HSPBP1 HSPD1 HSPH1 HUS1 ICA1 IDH3B IDI1 IFI16 IGBP1 IK ILF2 ILF3 IMMT IMP3 IMP4 ING5 INPP5D INTS1 INTS13 IPO11 IRAG1 IRAG2 ISG20L2 IST1 ITGB2 ITPA ITPR2 IWS1 KAT7 KAT8 KDM1A KDM3A KDM3B KDM4B KDM5C KHDRBS1 KHDRBS3 KHSRP KIF2A KIF2B KIF2C KIF4A KIF4B KIFC1 KNOP1 KPNA2 KPNA6 KRI1 KRR1 KRT19 KRT78 KTN1 LAMC1 LARP1 LARP7 LAS1L LDHA LEO1 LIG3 LMAN1 LONP1 LPXN LRRC40 LSM4 LSM8 LUC7L LUC7L2 LUC7L3 LYAR MANF MAP2K3 MAP4K1 MAPK1 MAPK13 MAT2A MAT2B MATR3 MBD3 MCAT MCCC1 MCCC2 MDN1 MED16 METTL1 METTL3 MOB1B MOB3A MPHOSPH10 MRE11 MRI1 MRNIP MRPL40 MRPS31 MSH2 MSH6 MSN MTA2 MTDH MTHFD1 MTHFD2 MTMR12 MTREX MVP MX1 MYBBP1A MYD88 MYL12A NABP1 NADK2 NAPA NASP NAT10 NAV3 NBN NCAPD2 NCAPG NCAPH NCBP1 NCBP2 NCF1 NCOA5 NCOR1 NDUFS2 NECAP2 NEDD8 NEK6 NELFA NELFB NELFCD NELFE NFATC1 NFATC2IP NGDN NHP2 NIFK NIPSNAP1 NIT2 NKRF NLE1 NLRP11 NLRP7 NME2 NMT1 NOC3L NOL11 NOL6 NOL7 NOLC1 NOM1 NONO NOP10 NOP14 NOP2 NOP56 NOP58 NOP9 NOPCHAP1 NOSIP NPLOC4 NPM1 NR2C1 NR2C2 NR2F6 NR3C2 NSDHL NSMCE1 NSMCE2 NSMCE3 NSMCE4A NSUN2 NSUN5 NT5DC1 NTMT1 NUCKS1 NUDC NUDCD2 NUDT1 NUMA1 NUP155 NUP205 NUP35 NUP50 NUP58 NUP85 NUP93 NXF1 NXN OAS2 OMG ORC3 ORC5 OTULIN OXCT1 P4HA1 PABPC4 PAF1 PAK2 PAPOLA PAPOLG PAPSS1 PARN PARP1 PAX5 PBDC1 PC PCF11 PCYT1A PDCD11 PDCD4 PDCD6 PDE12 PDK1 PDS5B PDXP PES1 PFN1 PGK2 PGM2 PGRMC1 PHAX PHF8 PHLDB1 PIAS4 PINX1 PIR PLAA PLCG2 PLEK PLK1 PLPBP PLRG1 PML PMPCA PNKP PNN POGZ POLA1 POLB POLD1 POLD2 POLD4 POLDIP3 POLI POLR1A POLR1B POLR1C POLR1D POLR1E POLR1F POLR1G POLR2E POLR2G POLR2H POP1 POT1 POU2F1 POU2F2 PPA1 PPAN PPAT PPIAL4G PPIE PPIL2 PPIL4 PPM1A PPM1G PPME1 PPP1CA PPP1CB PPP1R10 PPP1R7 PPP1R8 PPP2R5D PPWD1 PRAG1 PRB2 PRCC PRDX5 PRIM2 PRKCD PRKDC PRMT1 PRMT3 PRMT6 PRPF19 PRPF31 PRPF38A PRPF4 PRPF40A PRPF6 PRPF8 PRPSAP2 PSMA5 PSMB1 PSMC2 PSMC3 PSMC4 PSMD1 PSMD2 PSMD4 PSMD7 PSME1 PSME3IP1 PSMG1 PSPC1 PTBP1 PTBP3 PTCD3 PTDSS1 PTPA PTPMT1 PTPN2 PTPN6 PUF60 PUM3 PUS1 PUS7 PUS7L PWP2 PYGB QKI RAB2B RAC2 RAD1 RAD18 RAD23B RAD50 RAD51C RAD9A RADX RALY RANBP1 RAP1A RASAL1 RAVER1 RB1 RBBP4 RBBP5 RBM10 RBM12 RBM12B RBM14 RBM15 RBM19 RBM22 RBM26 RBM27 RBM28 RBM33 RBM34 RBM39 RBM4 RBM4B RBMX RCC2 RCCD1 RCL1 RCOR1 RCOR3 RECQL REPIN1 RFC1 RGS10 RHOA RIF1 RIMOC1 RING1 RIOX2 RLIG1 RNASEH2A RNASEH2B RNF113A RNF20 RNF220 RNGTT RNMT RNPEP RNPS1 RPA1 RPA2 RPA3 RPF1 RPL19 RPL27A RPL32 RPL35A RPL38 RPL4 RPL7A RPRD1A RPRD1B RPS24 RPS5 RPS6KB2 RPS9 RPUSD2 RRBP1 RRM2B RRN3 RRP1 RRP1B RRP7A RRP8 RRP9 RSF1 RSL1D1 RTCA RTCB RTF1 RUNX1 RUVBL1 RUVBL2 SAE1 SAFB SAFB2 SAMD12 SAMHD1 SAP30BP SAR1B SARNP SARS2 SART1 SART3 SBNO1 SBNO2 SCAF4 SCP2 SDHA SEC23IP SEC24C SEC63 SEH1L SEMG2 SERBP1 SERPINB9 SERPINH1 SF1 SF3A1 SF3A3 SF3B2 SFPQ SH3BGRL SH3BGRL3 SH3BP1 SH3GLB2 SKIC8 SKP1 SLBP SLC25A12 SLC25A13 SLC3A2 SLX4 SLX4IP SMAD9 SMARCA2 SMARCE1 SMC1A SMC2 SMC3 SMC4 SMC5 SMC6 SMNDC1 SMU1 SNF8 SNRNP200 SNRPA SNRPA1 SNRPB SNRPE SNU13 SNW1 SNX1 SNX5 SNX6 SON SORD SPIN1 SPOUT1 SQSTM1 SRBD1 SREK1 SRFBP1 SRGAP3 SRM SRP54 SRP72 SRPRA SRRM1 SRRM2 SRRT SRSF10 SRSF11 SRSF3 SRSF7 SSB SSR1 SSRP1 STAG1 STAT1 STAT5B STAT6 STIM1 STK26 STK3 STN1 STOML2 STXBP2 SUCLA2 SUCLG2 SUGT1 SUMO1 SUPT16H SUPT5H SUPT6H SYK SYMPK TAF1A TAF1B TAF1C TAF1D TAF7 TARDBP TATDN1 TBCA TBL3 TCEA1 TCERG1 TCF4 TCOF1 TDP1 TERF1 TERF2 TERF2IP TES TESK2 THOC2 THOC3 THOC6 THOP1 THRAP3 TIA1 TIAL1 TINF2 TKFC TKT TLE1 TLE3 TMA16 TMEM126A TMEM201 TMLHE TMOD2 TMPO TMPRSS11F TNPO1 TNPO3 TOMM70 TOP1 TOP2A TOP2B TOP3B TOPBP1 TOX3 TOX4 TPD52 TPM2 TPM3 TPR TRA2A TRAP1 TRIM27 TRIM28 TRIM33 TRIO TRIR TRMT1 TRMT112 TRMT2A TRMT6 TRUB1 TSFM TSLIG3A TSLIG3B TSR1 TTF1 TTLL12 TUBA4A TUFM TWF2 TXNL1 TXNRD1 U2AF2 UBA1 UBE2D2 UBE2I UBE2L3 UBE2NL UBE3A UBR5 UBTF UCHL5 UFD1 UGDH UGGT1 ULK3 UPF1 URB1 USP11 USP14 USP3 USP48 USP7 UTP14C UTP15 UTP18 UTP25 UTP3 UTP4 UTP6 VAPA VARS1 VASP VPS36 VPS4A WAPL WAS WASF2 WBP2 WDFY3 WDHD1 WDR12 WDR27 WDR3 WDR36 WDR4 WDR43 WDR46 WDR70 WDR74 WDR75 WDR82 WDR87 WIPF1 WTAP XAB2 XRCC1 XRCC5 XRCC6 XRN2 YARS1 YJU2 YLPM1 YY1 ZC3H14 ZC3H8 ZC3HAV1 ZCCHC10 ZFAND6 ZFP91 ZFR ZHX2 ZNF207 ZNF24 ZNF451 ZNF707 ZNF827 ZW10
